Paper: PMC12358521
Source: Rummagene, which extracts columns of genes from supplementary tables. Genes are given as human symbols even where the study used another organism, and not in the table's order.

Column: 41598_2025_15476_MOESM1_ESM.xlsx-autism_disgenet-Gene
Genes (281): ACE ADA ADGRL3 ADNP ADRA1A ADRA2B ADSL AHI1 AMPD1 ANKK1 ANKRD11 APBA2 APC ARID1B ASMT ASXL2 ASXL3 ATP13A4 ATP2B2 AUTS2 AVPR1A B3GALT1 BPTF BRCA2 BRSK2 CACNA1A CACNA1C CACNA1D CADM1 CADPS CAMK2A CAMK2G CAMK4 CAV3 CBS CD38 CDH13 CDKAL1 CDKL5 CEP290 CHD7 CHD8 CHRNA1 CLN8 CNTN4 CNTN6 CNTNAP2 COG5 COL11A1 COL4A2 COL6A1 CRB1 CSDE1 CTNND2 CUEDC2 CX3CR1 CYFIP1 CYP11A1 CYP27B1 CYP2R1 DAB1 DAO DEAF1 DHX30 DNAH8 DNER DNMT1 DNMT3A DOCK4 DPP4 DPP6 DRD1 DRD3 DUSP15 EBF3 EDNRA EEF1A2 EHMT1 EIF2AK3 ELOVL2 EN2 ERBB4 ERCC2 ERG ESR1 EZH2 FADS2 FAM135B FAM43A FBN1 FER FGA FGF12 FGF14 FMN2 FMR1 FOLH1 FOLR2 FOXG1 FOXN1 FOXP1 FOXP2 FOXP3 GABRA4 GABRB1 GABRB2 GABRB3 GABRG2 GABRG3 GALNT14 GC GJB2 GLO1 GLRA2 GNPTAB GPHN GPR37 GPR50 GRIK2 GRIK4 GRIN1 GRIN2B GRM1 GRM7 GRPR GSPT2 GSTP1 GUCY1A2 HCFC1 HTR2A HTR2C HUWE1 IQSEC2 IRS1 ITGA4 ITGB3 ITIH3 KCNH5 KDM4C KIF1A KLK3 LAMA1 LAMB1 LANCL2 LIPG LMX1B MACROD2 MAOA MAOB MAP2K1 MBD1 MBD5 MECP2 MEF2C MEFV MEGF10 MET MLXIPL MOG MRTFB MTHFR MTR NAGLU NAV3 NCS1 NDUFA5 NF1 NFKBIL1 NLGN1 NLGN3 NLGN4X NLGN4Y NOS1AP NOS2 NR3C2 NRG1 NRP2 NRXN1 NSD1 NT5C2 OPRM1 PARD3B PC PCGF2 PHB1 PHIP PIGG PKP2 PLA2G4C PLAUR POGZ POLG PON1 PPL PPP2R1A PPP3CA PRICKLE2 PRKCB PRKN PRR12 PTCHD1 PTEN RAC1 RAI1 RALA RASSF5 RELN RIMS1 RIMS3 RIT2 RLIM RNF135 ROBO3 ROBO4 RORA RPH3AL RSRC2 RYR1 SBF1 SCN2A SCN8A SDK1 SEZ6L SGSH SHANK2 SHANK3 SHMT1 SIN3A SLC18A1 SLC19A1 SLC22A15 SLC22A3 SLC23A2 SLC25A12 SLC2A1 SLC39A11 SLC6A3 SLC6A4 SLC9A6 SLC9A9 SND1 SORCS1 SRD5A3 SSTR4 ST8SIA2 STK39 STXBP1 SYN1 SYN2 SYNE2 SYTL4 TAF1C TBR1 TCF20 TCN2 TFB2M TIMELESS TMCO1 TMEM132B TNFRSF1A TOP2B TPH2 TRAF7 TRIM33 TRIP12 TRPS1 TSC2 UBE4A UPB1 UPF3B VDR WNT2 XG XPO1 YEATS2 ZBTB16 ZBTB20 ZMIZ1 ZNF385B ZNF804A ZNF827

Column: 41598_2025_15476_MOESM1_ESM.xlsx-autims_gwas_catalog-SNP_GENE_IDS
Genes (345): ABCB9 ADTRP AFF3 AKAP6 AMBRA1 AMELY AMIGO1 ANAPC4 ANK3 ANKS1B ANXA9 ARFGEF2 ARHGAP15 ARID1B ARPP21 ATP2A2 ATP2B2 AUTS2 BANK1 BCL11A BCL11B BEND4 BRWD1 BSN BTN2A1 BTN2A2 BTN3A1 BTN3A2 CACNA1I CACNA2D2 CACNB2 CADM2 CADPS CALN1 CALU CAMKV CBFA2T3 CBLB CCDC88C CD55 CDHR4 CDKAL1 CELF4 CHRNA3 CHRNA5 CISD2 CITED1 CKB CLCN3 CLEC17A CLIP2 CLSTN2 CNNM2 CNOT1 CNTN4 COL11A1 CSMD1 CSRNP3 CTNNB1 CTNND1 CTR9 CTU2 CUEDC2 CUL3 DBN1 DCC DCLK2 DDN DDX27 DDX3Y DGKI DMTF1 DMXL2 DOCK1 DOCK8 DPP4 DPP8 DPYD DRAXIN DYSF EFL1 EGR2 EIF1AY ELAVL2 ENOX1 EPB41L3 ERLIN1 ESRRB ESRRG ETF1 EXOC4 EXT1 F2 FADS2 FAM193A FBXL17 FBXW12 FGFR1 FHIP1A FHIT FOXO3 FOXP1 FSCN3 FURIN FXR1 GAD1 GALNT1 GALNT10 GALNT12 GATAD2B GATB GBF1 GID4 GIGYF2 GLCCI1 GLT8D1 GMIP GPD2 GPR26 GRAMD1B GRID2 GRIK1 GRIN2A GRM5 GUCY1A2 H2AZ2 HCN1 HDAC4 HFE HLA-DRB5 IGSF9B IL27 IMMP2L IMPA2 ITGA11 ITGA8 ITIH3 IVD JMJD1C KCNB1 KCNG2 KCNJ11 KCNJ6 KCNN2 KDM3B KDM4A KDM5D KIF21B KIF5C KIZ KLC1 KMT2A KMT2D KMT2E LCORL LDB1 LMX1B LONRF2 LRFN5 LRRC20 LUZP2 MACROD2 MAD1L1 MAIP1 MAML3 MANBA MAST3 MDK MED27 MED8 MEF2C METTL13 MGAT5B MMP16 MPHOSPH9 MPPED1 MRM2 MRTFA MSL2 MTHFD1L MUC22 MYBPHL MYO18A MYO1E MYO9B NAALADL2 NCOA5 NDUFA2 NEDD4L NEGR1 NEURL1 NFIX NGEF NKIRAS1 NLRP4 NOVA1 NPAS1 NPAS3 NR1D2 NRGN NT5C2 NT5DC2 NTM NTRK3 OGA OLFM4 OR2M4 PALB2 PARD3B PATJ PCDH9 PCGF3 PCLO PDE4B PEF1 PFAS PHB1 PIK3R2 PKD1L3 PKP4 PLCB1 PLCL1 PMFBP1 POLR2E POM121L2 POU3F2 PPA2 PPM1E PPP1R13B PPP1R16A PPP2R2B PPP2R5C PREX1 PRKD1 PRKG1 PRPF3 PSMA5 PTCH1 PTH2R PTPRF PTPRO PUS7 PXDNL RASGRP4 RBFOX1 RBL2 RBM6 RERE RFT1 RGS6 RHOA RHOJ RIC8B RNF144A RPS6KL1 RPTOR RSRC1 RSU1 RTN1 SBK1 SEMA3A SEMA3F SEMA6D SEPTIN3 SGCZ SGF29 SGSM2 SHISA9 SLC12A5 SLC22A23 SLC30A9 SLC35F2 SLC39A8 SLC6A9 SLC8A3 SMIM21 SNAP91 SND1 SNORC SNX29 SORBS1 SORCS3 SOX5 SPAG16 SPNS1 SPPL3 SREK1IP1 SRPK2 SRR SSUH2 ST3GAL3 STAG1 SYNE1 SYNGAP1 SYT1 TAF1C TANK TBL1Y TCAIM TCF4 TENM2 TET2 TFB1M THOC7 THRB THSD4 TLK1 TMEM170B TMEM219 TMOD3 TMX2 TNRC6A TRAIP TRIM33 TRIOBP TSHZ3 TSNARE1 TTC21B TTLL7 TWF2 USP4 UTY VRK2 WRN XRCC6 ZCCHC7 ZFPM2 ZFYVE1 ZKSCAN3 ZKSCAN8 ZMIZ1 ZMIZ2 ZNF19 ZNF536 ZNF568 ZNF600 ZNF615 ZNF638 ZNF800 ZNF804A ZNF823 ZSCAN12 ZSCAN31 ZSCAN9 ZSWIM6

Column: 41598_2025_15476_MOESM1_ESM.xlsx-celiac_disgenet-Gene
Genes (86): ABCC6 ADCY7 ADGRL2 AFF3 ANKRD55 APOB ARHGAP31 ATG16L1 ATXN2 ATXN2L BACH2 BLTP1 CARD8 CARD9 CCR3 CD226 CD247 CD28 CNR2 CRB1 CTLA4 DAG1 DLG5 ELMO1 ETS1 FNBP1 FRMD4B FTO GLB1 GPR35 HECTD4 HLA-A ICAM1 ICOSLG IFIH1 IL17A IL18 IL18R1 IL2 IL23R IL2RA IL7R INAVA IRF4 IRGM KCNJ11 LOC112267968 LPP MEFV MMEL1 MTHFR MYNN MYO9B NFIA NKAIN2 NKD1 NKX2-3 NLRP1 NLRP3 PHLDB1 PHTF1 PNPLA3 PPP1R12B PTEN PTPN2 PTPRK PUS10 REL RUNX1 SLC9A4 SMAD3 STAT4 SUOX TCN2 THEMIS TLR4 TMPRSS6 TNF TNFRSF1A TNFSF15 UBASH3A ULK3 YDJC ZFP36L1 ZMIZ1 ZNF335

Column: 41598_2025_15476_MOESM1_ESM.xlsx-celiac_gwas_catalog-REPORTED_GENE_S
Genes (97): ADCY7 ADGRL2 AFF3 ANKRD30A ANKRD55 ARHGAP31 ATG16L1 ATXN2L BACH2 BLTP1 CARD9 CCL21 CCR1 CCR4 CD247 CD28 CD40LG CIITA CRB1 CTLA4 CTSH CYTL1 DAG1 DOK5 EFNB2 EIPR1 ELMO1 ERAP2 ETS1 FASLG FNBP1 FRMD4B FUT2 GPR35 HLA-DQA1 HOXB9 HYDIN ICOSLG IKZF3 IL10 IL12A IL12B IL18R1 IL21 IL23R IL2RA IL5 INAVA INS IRF4 JAK2 LPP LRRK2 LTBR LURAP1L MMEL1 NAV1 NCF2 NFIA NKAIN2 NKX2-3 NOD2 PLEK PSMG1 PTGER4 PTPN2 PTPN22 PTPRK PUS10 RAC2 RBMX RGS1 RSBN1 RUNX3 SBK1 SH2B3 SLC9A4 SMAD3 STAC STAT4 STK32B SUOX TAGAP TENM3 THEMIS TNFAIP3 TNFRSF6B TNFSF15 TNFSF18 TYK2 UBASH3A UBE2L3 ULK3 ZFP36L1 ZMIZ1 ZNF335 ZNF365

Column: 41598_2025_15476_MOESM1_ESM.xlsx-celiac_gwas_catalog-UPSTREAM_GENE_ID
Genes (29): ADCYAP1R1 ANKFN1 CCL21 CCR4 CD28 CSK CTLA4 DDX6 DUSP22 FASLG IL12B IL18RAP LTBR NKX2-3 PARK7 PDE4A PHTF1 POU2AF3 PTPRC RGS21 RUNX3 SBK1 SLC17A1 TENM3 TLR8 UBE2L3 ZFP36L1 ZNF365 ZPBP2

Column: 41598_2025_15476_MOESM1_ESM.xlsx-celiac_gwas_catalog-DOWNSTREAM_GENE_ID
Genes (33): BLTP1 CCR2 CTLA4 CXCR5 CYTL1 DCTD DDX6 ERRFI1 FNDC1 GLB1 GSDMB ICOS IL10 IL21 IRF4 JAK2 KEAP1 LBH LMAN1L NPIPB6 NUCKS1 PRKCQ PTPN2 RGS1 RSBN1 SLC25A28 SLC9A4 SPATA31F1 STAC STMN3 TMSB4X TTC33 YDJC

Column: 41598_2025_15476_MOESM1_ESM.xlsx-celiac_gwas_catalog-SNP_GENE_IDS
Genes (68): ADCY7 ADGRL2 AFF3 ANKRD55 ARHGAP31 ATXN2 ATXN2L BACH2 BLTP1 CARD9 CCR3 CD247 CD28 CIITA CRB1 CTSH DAG1 EGLN3 ELMO1 ERAP2 ETS1 FNBP1 FRMD4B FUT2 GATD3 GPR35 HECTD4 HYDIN ICOS ICOSLG IL18R1 IL2 IL2RA INAVA IRF4 KLK2 LPP LRRK2 MTTP MYNN NAV1 NFIA NKAIN2 NKD1 PHLDB1 PLEK PPP1R12B PTPN2 PUS10 RAC2 RMI2 RUNX1 RUNX3 SLC9A4 SMAD3 STAT4 STK32B SUOX TMEM187 TNFSF15 TPTE UBASH3A UBE2L3 ULK3 YDJC ZFP36L1 ZMIZ1 ZNF335

Column: 41598_2025_15476_MOESM1_ESM.xlsx-IBD_DisGeNET-Gene
Genes (233): ABCA1 ABCB1 ABCC4 ADAD1 ADCY3 ADCY7 AHR ANKRD55 ANKZF1 ANO6 APC APOB ATG16L1 ATXN2 ATXN2L BACH2 BANK1 BEST1 BLTP1 BMP2 BPI BRD2 BSN BTBD8 C17orf67 CAMK2A CARD8 CARD9 CAVIN1 CCL20 CCND3 CD209 CD226 CD24 CD28 CDC37 CDC42SE2 CDKAL1 CDYL2 CELSR3 CFP CHRNA5 CIT CNR1 CNR2 CPEB4 CREM CRLF1 CSF2RB CTLA4 CUL1 CXCL16 CXCR4 CXCR5 CYBC1 DAP DAP3 DENND1B DLG5 DNMT3B DUSP16 DUSP29 EEF1AKMT2 EIF2AK2 ERAP1 ERGIC1 ETS1 F2 F5 FADS2 FAM171B FCER2 FCGR2A FCRL3 FERMT1 FOSL2 FOXP1 FTO GALC GATD3 GCKR GLYAT GNA12 GPR35 GPR65 HDAC7 HGFAC HLA-DRB1 HMOX1 HORMAD2 ICAM1 IFIH1 IFNGR1 IFNGR2 IL10RA IL12B IL17A IL17F IL17REL IL18R1 IL18RAP IL1B IL23R IL27 IL2RA IL4 IL4R IL6R IL7R IMPG2 INAVA IPMK IRF5 IRF6 IRGM ITGAL ITGB3 ITLN1 ITPA KAT2A KPNA7 KRT8 KSR1 L3MBTL3 LACC1 LIPA LITAF LPP LPXN LRRC8D LRRK2 LSP1 LYZ MAGI2 MAGI3 MAML2 MAP3K8 MAST3 MEFV MICA MME MTHFR MTR MUTYH MYO9B NDFIP1 NLRP12 NLRP3 NOD1 NOD2 NOS2 NOTCH1 NOX1 NR1H2 NR1I2 NR3C1 NR5A2 NUDT15 NXPE2 OSMR PACSIN2 PARK7 PHACTR2 PLA2G4A PLA2R1 PLCG2 PLG PLXNA4 PNPLA3 PPARG PPP5C PRDM1 PRKCB PSMG4 PTK2B PTPN2 PUS10 RAC1 RGS14 RIT1 RORC SBNO2 SCAMP3 SCLT1 SCN10A SEMA6D SFTPD SKAP2 SLAIN2 SLC11A1 SLC15A1 SLC22A23 SLC22A5 SLC23A1 SMAD3 SNX20 SP140 SPDEF SPMIP7 STAT3 STAT4 STEAP1B SYN3 TBX21 TET2 TF TG TGFB1 THADA TLR1 TLR2 TLR4 TLR5 TLR9 TM9SF4 TNF TNFAIP3 TNFRSF1A TNFSF15 TP53 TPMT TREM1 TSPAN14 TUBD1 TYK2 UBAC2 UBE2L3 VDR XBP1 ZGPAT ZMIZ1 ZNF831 ZPBP2

Column: 41598_2025_15476_MOESM1_ESM.xlsx-IBD_GWAS_CATALOG-UPSTREAM_GENE_ID
Genes (151): ABI1 ABLIM3 ADAD1 ADAM30 ADGRF1 AKAP11 ANKRD10 ARPC2 B3GALT6 BANK1 BPIFB4 C10orf67 CADPS CALM3 CAMK2G CARD9 CCL11 CCL2 CCL21 CCRL2 CD244 CD28 CDHR3 CEP43 CFAP45 CLEC16A COMMD7 CTH CTIF CXCR2 DSE DTWD1 DUSP22 EMSY ERAP1 ERRFI1 FAP FCHSD2 FIBP FOXP2 FUT2 GIPC2 GNPDA1 GOT1 GPR35 GRB7 GRIK2 HHEX HIF3A HLA-DQA1 HORMAD2 HSPA6 IFFO2 IFNLR1 IKZF3 IL12B IL15RA IL18RAP IL1R2 IL2 IL23R IL27 IL3 INAVA INSL4 INSL6 ITLN1 KANK1 KANK4 KCP KLF6 LACC1 LCE3B LDHD LITAF LOC124902436 LRRC3C LRRC58 LTBR MAD1L1 MAFB MAPKAPK5 MTAP MYT1L NCF4 NKD1 NKX2-3 NOS2 NRP1 NUDT12 NUP210 NXPE1 OR5B21 PARP6 PCBP3 PDE4A PDGFB PHTF1 PIK3R1 PLA2G5 PLCL1 POFUT1 POP7 PPBP PPM1G PRDX5 PSMA6 PSMB10 PTCD2 PTCH1 RASGRP1 RBMS3 RBX1 RIT2 RNASET2 RNF186 RPL3 RPS6KA4 RUNX3 SBK1 SEC11C SERPINB5 SIAH3 SLC17A1 SLC22A5 SLC2A13 SLC43A3 SLC7A10 SLC9A4 SMIM3 SNX20 SPMIP7 SPRED2 ST7 SV2C SYVN1 TBC1D1 TCERG1L TENM3 TMCO4 TMEM174 TNFRSF14 TNFSF15 TRIB1 TWF1 UBAC2 VEGFA ZBTB9 ZFP36L1 ZNF365 ZPBP2

Column: 41598_2025_15476_MOESM1_ESM.xlsx-IBD_GWAS_CATALOG-DOWNSTREAM_GENE_ID
Genes (140): ADO AFAP1L1 AQP12B ASCL2 ATP8B4 BATF3 BPIFA2 C1QTNF12 CCDC85B CCDC88B CCL2 CCL20 CCL7 CCL8 CCNY CCR2 CCR6 CD40 CEBPA CELF6 COL13A1 COL5A1 COL6A1 CPEB4 CSF2 CSF2RB CTLA4 CUL2 CXCL5 CXCR1 CXCR5 CYP2C18 CYTL1 DCTD DLD DMRT1 DNMT3B EPO ERAP2 EXOC6 EYA1 FCGR2A FOS FSTL1 GPBAR1 GRAMD2B GRP GSDMA GSDMB HHEX HLA-DQA1 HOXA13 IFIH1 IKZF1 IKZF3 IL10 IL12RB2 IL1R1 IL2 IL21 IL2RA INSL4 IPMK IQCJ-SCHIP1 IRF4 IRF5 IRGM ITGA4 ITLN1 ITLN2 JAK2 KCNJ4 KEAP1 KIF21B KIF3B KPNA7 LCAT LCE3A LPXN LYRM9 MAGI3 MAMSTR MECOM NDFIP1 NFKBIA NHLRC1 NKX2-3 NOD2 NOTCH2 NPIPB6 NRBP1 NRXN3 NUPR1 NXPE1 NXPE4 OTUD1 OTUD3 P2RY2 PLA2G2D PLAU PPP5C PRDM1 PSMD14 PTGIR PTPN2 PTPRC RAD51AP2 RBM43 RBPJ RLN2 RNF186 RPL3 RSBN1 SERPINB12 SLC25A28 SLC39A11 SLC39A8 SLC9A2 SLC9A4 SMAD7 SNAPC4 SNN SNX20 SPATA31F1 STMN3 SYNGR1 SYPL1 SYSRN TAGLN2 TMEM106B TMEM117 TNFSF15 TSHZ2 TTC33 UBR4 USP1 ZBTB40 ZC3H13 ZFP36L1 ZPBP2

Column: 41598_2025_15476_MOESM1_ESM.xlsx-IBD_GWAS_CATALOG-SNP_GENE_IDS
Genes (320): ACO2 ACTA2 ADAD1 ADAM30 ADAMTS6 ADCY3 ADCY7 ADGRL2 ADRA1D AHR ALDH5A1 ALMS1 ANK2 ANKRD55 ANTXR2 APEH ARIH2 ARPC2 ASAP2 ATXN2 ATXN2L BACH2 BANK1 BLTP1 BMP3 BSN BTBD8 BUD13 BZW2 C16orf96 C17orf67 C1orf141 CACNA2D1 CAMK2A CAPZB CARD9 CAVIN1 CBLC CCDC88B CCL20 CCND3 CCNY CD200 CD226 CD244 CD28 CD40 CD6 CD96 CDC14A CDC27 CDC37 CDC42SE2 CDH1 CDH13 CDH3 CDKAL1 CDYL2 CELSR3 CEP43 CHD5 CHP1 CIITA CIMIP7 CIT CLCA2 CLEC16A CLN3 CMC1 CNTNAP2 COG2 CPEB4 CPXM2 CRB1 CREM CSMD1 CUL1 CYTH1 DAD1 DAG1 DAP DAP3 DAPK2 DENND1B DLGAP2 DNMT3A DNMT3B DOCK7 DPH5 DTNB DUSP16 DUSP29 EEF1AKMT2 ELF1 EPHB4 ERAP1 ERAP2 ERGIC1 ERN1 ETS1 F5 FADS2 FAM171B FBLN1 FCGR2A FCHSD2 FERMT1 FIBP FNBP1 FNDC3A FOSL2 FOXO3 FOXP1 FTO FUT2 GAL3ST2 GALC GALNTL6 GATD3 GCKR GLYAT GNA12 GPR35 GPR65 GRAMD1B GRID2IP GSDMB GYPC HDAC7 HDAC9 HGFAC HIPK1 HORMAD2 HSD17B4 HUNK IFIH1 IFNGR2 IL10 IL12RB2 IL17REL IL18R1 IL18RAP IL19 IL1R1 IL23R IL27 IL2RA IL6R IL7R IMPG2 INAVA INKA2 INTS11 IPMK IRF1 IRF5 IRF6 IRGM ITGA4 ITGAL ITLN1 JAK2 JAZF1 KAT2A KCNQ4 KEAP1 KSR1 LACC1 LAMB1 LITAF LPP LPXN LRRC8D LRRK2 LSAMP LSP1 LTBR LUZP2 MAGI1 MAGI3 MAML2 MAP3K8 MLN MST1 MUC19 MUC22 NCOR2 NDFIP1 NEDD4L NELL1 NFATC1 NFKB1 NFKBIZ NKD1 NLRP1 NOD2 NOS2 NOTCH1 NR5A2 NUDT15 NXPE1 OPCML OSMR OTUD3 OTUD7A PARK7 PCSK5 PDE10A PER3 PHACTR2 PITPNM3 PKIG PLA2G4A PLA2R1 PLAU PLCG2 PLCL1 PLXNA4 PRDM1 PRDM16 PRKCB PRKCQ PSMD14 PSMG4 PTGIR PTK2B PTPN2 PTPN22 PTPRD PUS10 RAP1A RARB RASGRP1 RAVER1 RDX RELA RFT1 RFX6 RGS14 RIC8B RIPK2 RIT1 RMI2 RNF220 RORC RPS6KB1 RSPO3 RTF1 RUNX3 SATB2 SBNO2 SBSPON SCUBE1 SDK1 SEMA6D SERPINB6 SETD1A SFMBT1 SGIP1 SH2B1 SIRAL2 SKAP2 SLAIN2 SLAMF8 SLC22A23 SLC39A11 SLC9A8 SLIT1 SMAD3 SNAPC4 SNX20 SOX5 SP140 SPDEF SPMIP7 STAT3 STAT4 STK11 SUFU SULF1 SUOX SYN3 SYNDIG1L SYNPO TCF4 TET2 THADA TLR4 TM9SF4 TMEM258 TNFRSF1A TNFSF15 TNIP1 TNRC18 TOM1 TOX TRAP1 TRPM3 TSPAN14 TUBD1 TYK2 UBAC2 UBASH3A UBE2L3 UBE3D UQCR10 USP15 VSTM2B VSX2 WDFY4 XRCC5 ZBTB16 ZBTB38 ZDHHC23 ZFP90 ZGPAT ZMIZ1 ZNF831 ZPBP2 ZSWIM6

Column: 41598_2025_15476_MOESM1_ESM.xlsx-Crohn_DisGeNET-Gene
Genes (312): ABCA1 ABCB1 ABCG2 ACE ACO2 ADAD1 ADAM30 ADCY3 ADCY7 ADGRL2 ADRA1D AGER AHR ALB ALDH5A1 AMT ANKRD55 ANTXR2 APAF1 APEH ARHGEF7 ASAP2 ATG16L1 ATG16L2 ATXN2 ATXN2L BACH2 BANK1 BCAS3 BLTP1 BPI BRAF BRD2 BSN BTNL2 C17orf67 C1orf141 CALCOCO2 CARD8 CARD9 CAVIN1 CCDC22 CCL21 CCND3 CCNY CD209 CD226 CD24 CD244 CD40 CD40LG CD74 CDC37 CDC42SE2 CDH1 CDH13 CDKAL1 CELSR3 CEP43 CHRNA5 CLCA2 CLEC16A CLN3 CMC1 CNR1 CNR2 CNTN5 CPEB4 CRB1 CREM CRP CTLA4 CUL1 CX3CR1 CXCL16 CYLD CYP26B1 CYP4F2 DAG1 DAP DEFB1 DENND1B DLG1 DLG5 DMBT1 DNMT3A DNMT3B DOCK7 ECM1 ELF1 ELMO1 ERAP1 ERN1 ESR1 ETS1 F13A1 F2 FAAH FAM171B FCGR2A FCHSD2 FCRL3 FERMT1 FIBP FKBP5 FNBP1 FNDC3A FOXO3 FOXP3 GAL3ST2 GATD3 GCKR GLYAT GNA12 GPR35 GPR65 GPX1 GRK5 HDAC7 HGFAC HIPK1 HLA-DRB1 HORMAD2 ICAM1 IDO1 IFIH1 IFNGR1 IFNGR2 IL12B IL17A IL17F IL17REL IL18 IL18R1 IL18RAP IL19 IL1R1 IL1RN IL23R IL27 IL2RA IL6R IMPG2 INAVA INKA2 IRF1 IRF5 IRF6 IRGM ITGAL ITLN1 JAK2 JAZF1 KEAP1 KIF21B KPNA7 KRT8 KSR1 LACC1 LITAF LOC112267968 LPP LRRK2 LTA4H LTBR LY96 MAGI2 MAP3K1 MAP3K14 MAP3K8 MBL2 MEFV MICA MME MORC4 MST1R MTHFR MUC12 MUC13 MUC19 MUC2 MUC4 MUL1 MYO9B NDFIP1 NFKB1 NFKBIA NICN1 NKD1 NKX2-3 NLRP1 NLRP11 NLRP12 NLRP3 NOD1 NOD2 NOS2 NOTCH1 NPEPPS NR1I2 NR5A2 NUDT15 OSBPL3 OSMR P4HA2 PARK7 PER3 PHTF1 PKIG PLA2G4A PLA2R1 PLAU PLCL1 PPARG PPP5C PRDM1 PRKCB PRKCQ PSMB10 PTGS2 PTPN2 PUS10 RAB38 RAD50 RASGRP1 RFT1 RGS14 RHOA RIC8B RIT1 RNASET2 RNF186 RORC RPS6KB1 RSPO3 SBNO2 SBSPON SCAMP3 SEMA6A SETD1A SFTPD SIRAL2 SKAP2 SLAIN2 SLAMF8 SLC11A1 SLC11A2 SLC15A1 SLC22A23 SLC22A4 SLC22A5 SLC23A1 SLC39A8 SLC9A8 SMAD3 SNX20 SOD2 SP140 SPACA1 SPMIP7 SPP1 STAT3 STAT4 STAT5A STEAP1B STK11 SUMF2 SUOX TAX1BP1 TBX21 TCF7L2 TCN2 TEX9 THADA TLE1 TLR1 TLR2 TLR4 TLR5 TLR9 TMEM258 TNF TNFAIP3 TNFRSF14 TNFRSF1A TNFRSF1B TNFRSF9 TNFSF15 TNIP1 TP53 TPMT TRAIP TRAP1 TREM1 TSPAN14 TUBD1 TYK2 UBASH3A UBE2L3 UBE3D ULK1 USP1 VDR XBP1 YDJC ZAP70 ZBTB38 ZGPAT ZMIZ1 ZNF365 ZNF831 ZPBP2

Column: 41598_2025_15476_MOESM1_ESM.xlsx-Crohn_GWAS_Catalog-REPORTED_GENE_S
Genes (251): ACTA2 ACTR3B ADAM30 ADCY3 ADCY7 ADGRL2 ADRA1D AIF1 AKAP11 ANKRD30A ANKRD55 ANTXR2 ASAP2 ATG16L1 ATXN2L BACH2 BANK1 BRD2 BSN BTBD8 C10orf67 C17orf67 CACNA2D1 CAPZB CARD9 CCL20 CCND3 CCR6 CD226 CD28 CD40 CD40LG CD6 CD96 CDH13 CDKAL1 CEP43 CLCA2 CLEC16A CMC1 CNTNAP2 CPEB4 CRB1 CREM CXCR2 CYTL1 DAG1 DAP DENND1B DNMT3A DNMT3B EFNB2 EIPR1 EMSY ERAP1 ERAP2 ERN1 ETS1 EYA1 FADS1 FAP FBLN1 FCGR2A FER FERMT1 FIBP FNBP1 FNDC3A FOS FOSL2 FOXO3 FOXP1 FOXP2 FUT2 GABRA5 GAL3ST2 GCKR GGTLC2 GLYAT GNA12 GPR35 GSAP HDAC7 HGFAC HIPK1 HLA-C HLA-DQB1 HNF4A HSPA6 HUNK ICOSLG IFIH1 IFNGR2 IFNLR1 IKZF3 IL10 IL12B IL12RB2 IL18R1 IL1R1 IL1R2 IL21 IL23R IL27 IL2RA IL5 IL6R INAVA INS IRF1 IRF5 IRGM ITGA4 ITGAL ITLN1 JAK2 JAZF1 KEAP1 KSR1 LACC1 LCE3B LPP LRRK2 LTBR LURAP1L LY75 MAFB MAGI1 MAP3K8 MFSD1 MST1 MTMR3 MYRF NCF4 NDFIP1 NELL1 NFATC1 NFKB1 NFKBIA NKX2-3 NOD2 NOS2 NOTCH1 NPEPPS NR5A2 NXPE1 OR5B21 ORMDL3 OSMR PARK7 PHLDB2 PIK3R1 PKIG PLA2G2D PLAU PLCL1 PPP2R3C PPP5C PRDM1 PRKCB PRKCQ PRLR PSMB10 PSMG1 PTGER4 PTPN2 PTPN22 PTPRC PUS10 RAP1A RASGRP1 RAVER1 RBMX RIC8B RIPK2 RNF186 RORC RPS6KB1 RSPO3 RUNX3 SBK1 SBNO2 SDF4 SERPINB6 SETD1A SH2B3 SIRAL2 SKAP2 SLAMF8 SLC26A3 SLC39A11 SLC9A8 SLCO6A1 SMAD3 SNX20 SOCS1 SOX11 SP140 SPMIP7 STAT3 STAU1 STK11 SULF1 SUOX SYVN1 TAB1 TAB2 TAGAP TAGLN2 TBC1D1 TCERG1L TCF4 TENM3 THADA TLR4 TMEM106B TNFAIP3 TNFRSF14 TNFRSF1A TNFRSF6B TNFSF11 TNFSF15 TNFSF18 TNFSF8 TNIP1 TNP2 TRAP1 TRPM3 TSHZ2 TSPAN14 TYK2 UBAC2 UBASH3A UBE2D1 UBE2L3 UBE3D UCN UQCR10 USP1 VAMP3 VSTM2B YDJC ZBTB16 ZBTB38 ZC3H12C ZDHHC23 ZFP36L1 ZMIZ1 ZNF365 ZNF831 ZPBP2

Column: 41598_2025_15476_MOESM1_ESM.xlsx-Crohn_GWAS_Catalog-UPSTREAM_GENE_ID
Genes (103): ADAD1 ADAM30 AKAP11 ANKRD10 B3GALT6 C10orf67 CCL2 CCL21 CD244 CD28 CDHR3 CEP43 CFAP45 CLEC16A COMMD7 CTIF CXCR2 DUSP22 EMSY ERAP1 FAP FCHSD2 FOXP2 FUT2 GIPC2 GNPDA1 GOT1 GPR35 GRB7 HIF3A HLA-DQA1 HORMAD2 HSPA6 IFNLR1 IL12B IL15RA IL18RAP IL1R2 IL2 IL27 IL3 ITLN1 KANK4 KCP KLF6 LACC1 LCE3B LDHD LITAF LOC124902436 LRRC58 LTBR MAFB NKD1 NKX2-3 NOS2 NRP1 NUDT12 OR5B21 PDE4A PDGFB PHTF1 PIK3R1 PLA2G5 PLCL1 POFUT1 PPM1G PRDX5 PSMA6 PSMB10 PTCD2 RASGRP1 RBMS3 RBX1 RNASET2 RNF186 RPL3 RPS6KA4 RUNX3 SBK1 SEC11C SLC22A5 SLC2A13 SLC43A3 SLC7A10 SLC9A4 SMIM3 SNX20 SPMIP7 SPRED2 SYVN1 TBC1D1 TCERG1L TENM3 TMCO4 TMEM174 TNFSF15 TRIB1 UBAC2 ZBTB9 ZFP36L1 ZNF365 ZPBP2

Column: 41598_2025_15476_MOESM1_ESM.xlsx-Crohn_GWAS_Catalog-DOWNSTREAM_GENE_ID
Genes (102): ADO AQP12B ASCL2 C1QTNF12 CCDC88B CCL2 CCL20 CCL7 CCNY CCR6 CD40 CEBPA COL5A1 CPEB4 CSF2 CTLA4 CUL2 CXCR1 CXCR5 CYTL1 DCTD DLD DNMT3B ERAP2 EYA1 FCGR2A FOS FSTL1 GRP GSDMB HHEX HLA-DQA1 IFIH1 IKZF1 IKZF3 IL10 IL12RB2 IL1R1 IL2 IL21 IL2RA IPMK IQCJ-SCHIP1 IRF4 IRF5 IRGM ITGA4 ITLN1 ITLN2 JAK2 KEAP1 KIF21B KIF3B KPNA7 LCAT LCE3A LPXN LYRM9 MAGI3 MAMSTR NDFIP1 NFKBIA NKX2-3 NOD2 NOTCH2 NPIPB6 NRBP1 NRXN3 NUPR1 OTUD1 OTUD3 P2RY2 PLA2G2D PPP5C PRDM1 PSMD14 PTPN2 PTPRC RBM43 RBPJ RNF186 RPL3 RSBN1 SLC25A28 SLC9A2 SLC9A4 SMAD7 SNN SNX20 SPATA31F1 STMN3 SYNGR1 SYPL1 SYSRN TAGLN2 TMEM106B TNFSF15 TSHZ2 TTC33 USP1 ZBTB40 ZFP36L1

Column: 41598_2025_15476_MOESM1_ESM.xlsx-Crohn_GWAS_Catalog-SNP_GENE_IDS
Genes (227): ACO2 ACTA2 ADAM30 ADAMTS6 ADCY3 ADCY7 ADGRL2 ADRA1D AHR ALDH5A1 ANK2 ANKRD55 ANTXR2 ASAP2 ATXN2 ATXN2L BACH2 BANK1 BLTP1 BSN BTBD8 C16orf96 C17orf67 C1orf141 CACNA2D1 CAPZB CARD9 CAVIN1 CBLC CCDC88B CCND3 CD200 CD226 CD244 CD40 CD6 CD96 CDC37 CDC42SE2 CDH1 CDH13 CDKAL1 CELSR3 CEP43 CHD5 CIMIP7 CLCA2 CLEC16A CLN3 CMC1 CNTNAP2 CPEB4 CRB1 CREM CSMD1 CUL1 DAD1 DAG1 DAP DENND1B DNMT3A DOCK7 DTNB EEF1AKMT2 ELF1 EPHB4 ERAP1 ERAP2 ERN1 ETS1 FAM171B FBLN1 FCGR2A FCHSD2 FERMT1 FIBP FNBP1 FNDC3A FOXO3 FOXP1 FUT2 GAL3ST2 GALNTL6 GATD3 GCKR GLYAT GNA12 GPR35 GPR65 HDAC7 HGFAC HIPK1 HORMAD2 HUNK IFIH1 IFNGR2 IL10 IL12RB2 IL18R1 IL18RAP IL19 IL1R1 IL23R IL27 IL2RA IL6R IMPG2 INAVA INKA2 INTS11 IRF1 IRF6 IRGM ITGAL ITLN1 JAK2 JAZF1 KEAP1 KSR1 LACC1 LITAF LPP LRRK2 LTBR LUZP2 MAGI1 MAGI3 MAP3K8 MLN MST1 MUC19 MUC22 NCOR2 NDFIP1 NELL1 NFATC1 NFKB1 NKD1 NLRP1 NOD2 NOS2 NOTCH1 NR5A2 NUDT15 NXPE1 OPCML OSMR PARK7 PER3 PHACTR2 PKIG PLA2G4A PLA2R1 PLAU PLCL1 PRDM1 PRKCB PRKCQ PSMD14 PTK2B PTPN2 PTPN22 PTPRD PUS10 RAP1A RARB RASGRP1 RAVER1 RDX RFT1 RGS14 RIC8B RIPK2 RIT1 RMI2 RNF220 RORC RPS6KB1 RSPO3 RUNX3 SBNO2 SBSPON SDK1 SERPINB6 SETD1A SIRAL2 SKAP2 SLAIN2 SLAMF8 SLC22A23 SLC39A11 SLC9A8 SMAD3 SNAPC4 SNX20 SP140 SPMIP7 STAT3 STAT4 STK11 SULF1 SUOX SYNDIG1L TCF4 THADA TLR4 TMEM258 TNFRSF1A TNFSF15 TNIP1 TRAP1 TRPM3 TSPAN14 TUBD1 TYK2 UBASH3A UBE2L3 UBE3D UQCR10 VSTM2B ZBTB16 ZBTB38 ZDHHC23 ZGPAT ZMIZ1 ZNF831 ZPBP2

Column: 41598_2025_15476_MOESM1_ESM.xlsx-UC_DisGeNET-Gene
Genes (270): ABCA1 ABCB1 ACTR3B ADAD1 ADCY3 ADCY7 ADGRL2 AGER ANKRD55 ANTXR2 APEH APEX1 ASAP2 ATG16L1 ATXN2L BACH2 BANK1 BLTP1 BPI BRD2 BSN C17orf67 CAMK2A CARD8 CARD9 CASP9 CCDC22 CCHCR1 CCL20 CCL21 CCNY CD226 CD24 CD28 CD40 CD74 CDH1 CDH3 CDKAL1 CDKN2A CEACAM6 CELSR3 CEP43 CHP1 CHRNA5 CIT CLEC16A CMC1 CNR1 CNR2 CPEB4 CRB1 CREM CRYZ CTLA4 CX3CL1 CX3CR1 CYP24A1 CYP26B1 CYTH1 DAG1 DAP DENND1B DLG5 DNMT3A DNMT3B DPH5 DUSP16 DUSP29 EBI3 ECM1 EEF1AKMT2 ELMO1 ERAP1 ERN1 ETS1 F13A1 F2 FAAH FCGR2A FCRL3 FIBP FNBP1 FNDC3A FOXP3 FUT3 GAL3ST2 GATD3 GCKR GLYAT GNA12 GPR35 GPR65 GSDMB GSTP1 HDAC7 HIPK1 HLA-DRA HLA-DRB1 HORMAD2 HSPA1L ICAM1 ICOSLG IFIH1 IFNGR1 IFNGR2 IL10RA IL12B IL17A IL17F IL17REL IL18 IL18R1 IL19 IL1B IL1R1 IL1RN IL2 IL20 IL23R IL27 IL2RA IL33R IL4R IL6R IL7R INAVA IRF5 IRGM ITGAL ITLN1 JAZF1 KEAP1 KPNA7 KRT8 KSR1 LACC1 LITAF LOC112267968 LRRK2 LSP1 LY96 MAFK MAGI2 MAML2 MAP3K14 MEFV MLH1 MME MMP3 MOK MPZ MTHFR MTR MUC12 MUC13 MUC2 MUC4 MYD88 MYO9B NDFIP1 NFKB1 NFKBIA NKD1 NKX2-3 NLRP1 NLRP12 NLRP3 NLRP7 NOD2 NOS2 NOTCH1 NPEPPS NQO1 NR1H2 NR1I2 NR5A2 NXPE2 OSMR OTUD3 PARK7 PER3 PHTF1 PKIG PLAU PLCG2 PLCL1 PPARG PPP5C PRDM1 PRKCB PRKCQ PRRC2A PTGIR PTGS2 PTPN2 PTPRC PTPRS PUS10 RAC1 RAVER2 RGS14 RIC8B RNF186 RORC RPS6KB1 RTF1 RUNX3 SBNO2 SCGN SEMA6D SERPINE1 SETD1A SFMBT1 SFTPD SIRAL2 SKAP2 SLC11A2 SLC22A5 SLC23A1 SLC26A3 SLC9A8 SMAD2 SMAD3 SMAD4 SMAD7 SOD2 SP140 SPMIP7 SPP1 STAT3 STAT4 STEAP1B STK11 SUOX TBX21 TCF7L2 TCN2 TET2 THADA TLR1 TLR2 TLR4 TLR5 TLR9 TMEM184A TNF TNFAIP3 TNFRSF14 TNFRSF1A TNFSF15 TNIP1 TNXB TP53 TPMT TRAIP TREM1 TSPAN14 TYK2 UBASH3A UBE2L3 XBP1 XRCC1 YDJC ZFP90 ZGPAT ZMIZ1 ZNF365 ZNF831 ZPBP2

Column: 41598_2025_15476_MOESM1_ESM.xlsx-UC_GWAS_CATALOG-REPORTED_GENE_S
Genes (209): ACTA2 ACTR3B ADCY3 ADCY7 ADGRL2 AHR ANKRD30A ANKRD55 ANTXR2 ASAP2 ATG16L1 ATXN2L BACH2 BANK1 BRD2 BSN BTNL2 C17orf67 CACNA2D1 CALHM6 CALM3 CARD9 CCL20 CCNY CD226 CD28 CD40 CD40LG CD6 CDH1 CDKAL1 CEP43 CIITA CLEC16A CMC1 CNTNAP2 COL13A1 CPEB4 CPXM2 CRB1 CREM CRTC3 CXCR2 CYTL1 DAG1 DAP DENND1B DLD DNMT3A DNMT3B EFNB2 EIPR1 ERAP1 ERAP2 ERN1 ETS1 EXOC3 FAP FCGR2A FIBP FNBP1 FNDC3A FOS FOSL2 FUT2 GAL3ST2 GCKR GLYAT GNA12 GPD2 GPR35 GRAMD1B HDAC11 HDAC7 HDAC9 HIPK1 HLA-C HLA-DQA1 HLA-DRA HLA-DRB1 HNF4A HSPA6 ICOSLG IFIH1 IFNGR2 IFNLR1 IKZF3 IL10 IL12B IL17REL IL18R1 IL1R1 IL1R2 IL21 IL23R IL26 IL27 IL2RA IL5 IL6R IL7R INAVA INS IRF5 IRF8 IRGM ITGA4 ITGAL ITLN1 JAK2 JAZF1 KEAP1 KIF21B KSR1 LAMB1 LCE3B LRRK2 LSP1 LTBR LURAP1L MAML2 MAP3K8 MST1 MYRF NDFIP1 NFATC1 NFKB1 NFKBIA NFKBIZ NKX2-3 NOD2 NOS2 NOTCH1 NOTCH4 NPEPPS NR5A2 NXPE1 OR5B21 OSMR OTUD3 PARK7 PKIG PLAU PLCG2 PPP2R3C PPP5C PRDM1 PRKAB1 PRKCB PRKCQ PSMG1 PTGER4 PTPN2 PTPN22 PTPRC PUS10 RAVER1 RBMX RIC8B RNF186 RORC RPS6KB1 SATB2 SBK1 SBNO2 SDF4 SEMA6D SERINC3 SETD1A SH2B3 SIRAL2 SKAP2 SLC26A3 SLC39A11 SLC9A3 SLC9A8 SMAD3 SP140 SPMIP7 STAT3 STK11 SUOX TENM3 THADA TLR4 TNFAIP3 TNFRSF14 TNFRSF1A TNFRSF6B TNFSF15 TNFSF18 TNFSF8 TNIP1 TNP2 TOM1 TSPAN14 TYK2 UBAC2 UBASH3A UBE2L3 UQCR10 USP12 WNT2 ZC3H12C ZFP90 ZMIZ1 ZNF365 ZNF831 ZPBP2

Column: 41598_2025_15476_MOESM1_ESM.xlsx-UC_GWAS_CATALOG-UPSTREAM_GENE_ID
Genes (78): ABI1 B3GALT6 BPIFB4 CALM3 CARD9 CCL11 CCL21 CCRL2 CD244 CD28 CEP43 CLEC16A COMMD7 CTH CTIF CXCR2 DSE EMSY ERAP1 FAP GOT1 GPR35 GRB7 HHEX HIF3A HLA-DQA1 HSPA6 IFFO2 IFNLR1 IL12B IL15RA IL18RAP IL1R2 IL2 INSL4 INSL6 ITLN1 KCP LCE3B LITAF LRRC3C LTBR MAPKAPK5 MYT1L NKD1 NKX2-3 NOS2 NUP210 NXPE1 OR5B21 PARP6 PDE4A PDGFB PHTF1 PLCL1 POFUT1 PPBP PSMA6 PTCD2 RASGRP1 RNF186 RPS6KA4 RUNX3 SBK1 SLC2A13 SLC7A10 SPRED2 ST7 TENM3 TMCO4 TMEM174 TNFRSF14 TNFSF15 TRIB1 UBAC2 VEGFA ZNF365 ZPBP2

Column: 41598_2025_15476_MOESM1_ESM.xlsx-UC_GWAS_CATALOG-DOWNSTREAM_GENE_ID
Genes (73): AQP12B ASCL2 BPIFA2 C1QTNF12 CCL2 CCL20 CCL8 CCR2 CCR6 CEBPA CELF6 COL13A1 CTLA4 CUL2 CXCL5 CXCR1 CYTL1 DCTD DLD DNMT3B ERAP2 FCGR2A FOS GSDMA GSDMB HHEX HLA-DQA1 HOXA13 IFIH1 IKZF1 IKZF3 IL10 IL1R1 IL21 IL2RA INSL4 IRF5 ITGA4 ITLN1 ITLN2 JAK2 KEAP1 KIF21B KIF3B KPNA7 LCE3A LPXN LYRM9 NFKBIA NKX2-3 NPIPB6 NXPE1 NXPE4 OTUD3 PPP5C PRDM1 PTGIR RLN2 RNF186 RPL3 RSBN1 SLC25A28 SLC39A11 SLC9A4 SMAD7 SNAPC4 SNN SNX20 SPATA31F1 STMN3 TTC33 UBR4 ZBTB40

Column: 41598_2025_15476_MOESM1_ESM.xlsx-UC_GWAS_CATALOG-SNP_GENE_IDS
Genes (175): ACTA2 ADAD1 ADCY3 ADCY7 ADGRL2 AHR ANKRD55 ANTXR2 APEH ASAP2 ATXN2L BACH2 BANK1 BLTP1 BSN BZW2 C17orf67 CACNA2D1 CAMK2A CARD9 CCL20 CCNY CD200 CD226 CD28 CD40 CD6 CDH3 CDKAL1 CELSR3 CEP43 CHP1 CIITA CIT CLEC16A CMC1 COG2 CPEB4 CPXM2 CRB1 CREM CYTH1 DAG1 DAP DAPK2 DENND1B DNMT3A DPH5 DUSP16 DUSP29 EEF1AKMT2 EPHB4 ERAP1 ERAP2 ERGIC1 ERN1 ETS1 FCGR2A FIBP FNBP1 FNDC3A FUT2 GAL3ST2 GATD3 GCKR GLYAT GNA12 GPR35 GPR65 GRAMD1B GRID2IP GSDMB HDAC7 HDAC9 HIPK1 HORMAD2 IFIH1 IFNGR2 IL10 IL17REL IL18R1 IL19 IL1R1 IL23R IL27 IL2RA IL6R IL7R INAVA INTS11 IRGM ITGAL JAZF1 KEAP1 KSR1 LAMB1 LITAF LRRK2 LSP1 MAML2 MAP3K8 MST1 NCOR2 NDFIP1 NFATC1 NFKB1 NFKBIZ NKD1 NOD2 NOS2 NOTCH1 NR5A2 NXPE1 OSMR OTUD3 PARK7 PKIG PLAU PLCG2 PLCL1 PRDM1 PRDM16 PRKCB PRKCQ PTGIR PTPN2 PTPN22 PUS10 RAVER1 RDX RGS14 RIC8B RMI2 RORC RPS6KB1 RTF1 SATB2 SBNO2 SEMA6D SETD1A SFMBT1 SIRAL2 SKAP2 SLC39A11 SLC9A8 SLIT1 SMAD3 SNAPC4 SP140 SPMIP7 STAT3 STAT4 STK11 SUOX SYNPO TET2 THADA TLR4 TNFRSF1A TNFSF15 TNIP1 TNRC18 TOM1 TSPAN14 TYK2 UBASH3A UBE2L3 UQCR10 WDFY4 XRCC5 ZFP90 ZGPAT ZMIZ1 ZNF831 ZPBP2
